Source: Rummagene, which extracts columns of genes from supplementary tables. Genes are given as human symbols even where the study used another organism, and not in the table's order.

Genes (5): ATM, BRCA1, GAPDH, RAD50, RAD51
Column: ijms-24-15964.nxml--Gene
Caption: of gene-specific primers (Eurofins Genomics, Ebersberg, Germany) used in this study are given in **Table 1**  Oligonucleotides used for priming of specific PCR gene amplificationATMBRCA1p21 (CDKN1A)BBC3 (PUMA)RAD50RAD51GAPDH

Paper: PMC10647427
